Paper: PMC12528374
Gene lists read by software from the paper's tables and supplementary files (Rummagene). Names were converted to human gene symbols, whatever the organism studied; row order is not kept.

Column: 41467_2025_64185_MOESM4_ESM.xlsx-Fig_5a-Gene
Genes (45): ACTA2, ACTB, ACTG1, ARPC1B, ATP5F1A, ATP5MC1, CDC42, CFL1, CNN1, COX4I1, FLNA, ITGA1, ITGA2, ITGA3, ITGA5, ITGA6, ITGB1, ITGB3, LATS1, LATS2, MOB1A, MYH9, MYL9, NDUFA9, NF2, PFN1, PPP1R12A, PTK2, RAC1, ROCK1, ROCK2, SDHB, TAGLN, TEAD1, TEAD2, TEAD4, TLN1, TOMM40, TPM1, UQCRC1, VCL, VDAC1, WASF2, WWTR1, YAP1

Column: 41467_2025_64185_MOESM4_ESM.xlsx-Fig_6a-Gene
Genes (46): ACTA2, ACTB, ACTG1, ARPC1B, ATP5F1A, ATP5MC1, CDC42, CFL1, CNN1, COX4I1, FLNA, ITGA1, ITGA2, ITGA3, ITGA5, ITGA6, ITGB1, ITGB3, LATS1, LATS2, MOB1A, MYH9, MYL9, NDUFA9, NF2, PFN1, PPP1R12A, PTK2, RAC1, ROCK1, ROCK2, SDHB, TAGLN, TEAD1, TEAD2, TEAD4, TFAM, TLN1, TOMM40, TPM1, UQCRC1, VCL, VDAC1, WASF2, WWTR1, YAP1
